Paper: PMC10121712 (part 22 of 38)
Source: Rummagene, which extracts columns of genes from supplementary tables. Genes are given as human symbols even where the study used another organism, and not in the table's order.

Column: 41467_2023_37437_MOESM11_ESM.xlsx-Oligodendrocytes_3_8-Unnamed_0
Caption: compared to all other cell states in the same cell type (Supplementary Datasets 7, **8**)  Supplementary Dataset 8
Genes (1595): AAK1 ABCA6 ABCB7 ABCF3 ABHD13 ABTB1 ABTB2 ACAA1 ACAT1 ACOT13 ACSS2 ADAM10 ADAM8 ADAMTS14 ADAMTS4 ADCY10 ADD1 ADIPOR2 ADNP2 ADORA1 ADSS2 AFF4 AFG2B AGPAT3 AHCY AHDC1 AK6 AK8 AK9 AKR1B1 AKT3 ALDH2 ALG2 ALOX5 AMY2B AMZ1 ANAPC10 ANAPC11 ANAPC16 ANK2 ANK3 ANKHD1-EIF4EBP3 ANKIB1 ANKRD13A ANKRD13C ANKRD30BL ANKRD49 ANKRD6 ANKS1B ANLN ANO2 ANO4 AP1G1 AP1S3 AP2B1 AP2S1 AP3B1 AP4S1 AP5M1 APBB1 APBB2 APC APC2 APLP2 APMAP APOD APP AQR ARFGAP1 ARHGAP1 ARHGAP12 ARHGAP39 ARID4A ARIH1 ARK2N ARL4A ARMC8 ARPC3 ASNSD1 ASTE1 ASTN2 ATAD2B ATG10 ATG101 ATG13 ATG4B ATOSB ATP10B ATP2B3 ATP5F1E ATP5MC2 ATP5ME ATP5MG ATP5MJ ATP5PD ATP5PF ATP6V0A1 ATP6V0E2 ATP6V1G1 ATP9A ATXN7 AUP1 AUTS2 AVEN B3GALT2 B3GLCT BAALC BABAM2 BACE1 BACH2 BAG2 BAG3 BAG5 BAIAP2L1 BANP BAX BBS9 BCDIN3D BCL6 BCO2 BEND6 BET1 BEX3 BICD1 BIRC6 BLOC1S4 BLZF1 BMP7 BMP8A BMPER BMPR2 BORCS5 BRD10 BRIX1 BRK1 BRPF3 BRSK1 BRWD1 BTBD10 BTBD16 BTN2A1 BUD31 C10orf67 C11orf24 C12orf76 C14orf119 C16orf95 C16orf96 C18orf32 C19orf18 C19orf25 C19orf53 C1orf105 C1orf159 C1orf162 C1orf198 C2CD3 C2orf69 C6orf89 C8orf33 C8orf88 C9orf153 CA11 CA2 CAAP1 CACNA2D4 CALN1 CAMKMT CAMSAP1 CANT1 CAPN13 CARNMT1 CCDC107 CCDC121 CCDC125 CCDC126 CCDC127 CCDC137 CCDC167 CCDC174 CCDC30 CCDC34 CCDC59 CCDC82 CCDC90B CCDC9B CCM2 CCNB3 CCT2 CCT3 CCT7 CCZ1B CD200 CD226 CD2AP CDC14B CDC26 CDC42BPA CDC42BPB CDC7 CDH11 CDH23 CDH3 CDIN1 CDK19 CDK2AP2 CDK5RAP2 CDKL1 CDON CDR2L CDS2 CECR2 CENATAC CEP15 CEP164 CEP97 CEPT1 CERS3 CES4A CFAP161 CFAP20 CFAP221 CFAP251 CFAP61 CFTR CGGBP1 CGRRF1 CHCHD1 CHCHD2 CHCHD4 CHEK2 CHLSN CHPT1 CHRNA6 CHTF8 CHUK CIAO2B CISD1 CISD2 CKMT1B CLASP2 CLIC4 CLK4 CLPB CLVS1 CMPK1 CMSS1 CNIH3 CNIH4 CNOT11 CNOT2 CNOT4 CNOT7 CNP CNTD1 CNTNAP2 COA6 COBL COL25A1 COL4A5 COL5A2 COL6A1 COL9A3 COLGALT1 COMMD2 COMMD5 COMMD6 COPRS COQ3 COQ4 CORIN CORO1C CORO6 COX15 COX17 COX4I1 COX5A COX5B COX6C COX7C CPLANE1 CPNE2 CPNE9 CPO CPOX CPXM2 CRB2 CRBN CREB5 CREBBP CREBRF CRLF1 CRTAC1 CRTAP CSPP1 CTIF CTNND2 CTR9 CUTA CUZD1 CXXC4 CYB5R4 CYC1 CYP20A1 CYP2E1 CYP2R1 CYREN CYTH1 DACT3 DAPK2 DCAF16 DCAF5 DCLK2 DCLRE1C DCUN1D2 DDO DDRGK1 DDX10 DDX27 DDX3X DDX3Y DDX52 DEF8 DENND2A DENND4B DENND5A DENR DERL1 DESI2 DEXI DHCR24 DHDDS DHRS1 DHRS4 DICER1 DISC1 DIXDC1 DLAT DNAH1 DNAJB6 DNAJC8 DNAL1 DNM1L DNM2 DNTTIP1 DOCK4 DOCK7 DPAGT1 DPH3 DPH6 DPM3 DPY30 DPYSL4 DRAM2 DRC10 DRC4 DRD4 DUS1L DUSP1 DUSP16 DUSP22 DUSP8 DYNLL1 DYNLT2 DYSF E2F4 E2F5 E2F6 E4F1 EEF1D EEIG1 EFCAB11 EFCAB6 EFL1 EGR1 EHBP1 EHD1 EID1 EIF3H EIF4E2 EIF4G2 EMC3 EMC4 EMSY ENGASE ENPP2 EPC2 EPCAM EPHX1 EPN2 ERBB4 ERCC6 ERP29 ERP44 ESD ESF1 ESYT2 ETNK1 ETS1 EVA1C EVI2A EVI5 EXD2 EXD3 EXOC6B EXOC8 EXOSC1 EXOSC2 EXT1 F3 FAAH FAAP20 FAF1 FAM114A1 FAM133B FAM13A FAM151B FAM161A FAM178B FAM234A FAM24B FAM3C FAM53A FAM81A FAM91A1 FANCC FANCD2 FANCM FAP FASTKD1 FAU FAXDC2 FBH1 FBXL15 FBXL19 FBXL20 FBXL6 FBXO34 FBXO38 FBXO45 FBXO5 FBXO7 FBXW5 FCHO1 FDX1 FERRY3 FGFR2 FHDC1 FHIP1B FIGNL1 FKBP14 FKBP2 FLOT1 FLYWCH1 FMNL3 FNBP1 FNBP4 FOS FOXK1 FOXN3 FRMD4B FRS3 FRYL FSD1 FTCDNL1 FTSJ1 FUBP3 FUS FXYD7 FYCO1 FYN FYRD1 FYTTD1 GAB1 GABARAPL1 GADD45G GALK2 GALNS GALNT10 GAPVD1 GARNL3 GAS7 GATAD2B GATB GATC GBA2 GCFC2 GDAP1 GDE1 GDPD5 GFOD2 GIGYF2 GIPC1 GLCE GLRX GLRX5 GLUD1 GNB3 GNG5 GNG8 GNPDA2 GNPNAT1 GOLGA3 GOLGA4 GOLPH3 GON7 GORAB GOT1 GOT2 GPBP1L1 GPC1 GPCPD1 GPD1 GPD2 GPKOW GPN3 GPR135 GPR137 GPR146 GPR17 GPR39 GPR75-ASB3 GPSM2 GRAMD2B GREB1L GRIA4 GRID1 GRK3 GRK5 GRN GSKIP GSTA4 GSTCD GSTP1 GTF2A2 GTF2E1 GTF2F2 GTF3A GTF3C6 GTPBP1 GTPBP8 H2AC6 H2BC18 H4C8 HACD3 HACL2 HARS1 HAX1 HCFC1R1 HDAC11 HDHD5 HECTD2 HECW2 HEPH HHAT HID1 HIGD1C HINFP HIVEP2 HIVEP3 HK2 HNRNPA2B1 HOOK2 HOOK3 HP1BP3 HPS1 HR HS6ST1 HSD17B1 HSDL1 HSPB1 HYCC1 HYLS1 ICA1 ICA1L ICE1 ICOSLG IDH3B IFI27L2 IFIT1 IFT81 IFTAP IGF1R IGFL4 IMPA1 ING2 ING3 INPP4A INPP4B INPP5F INSIG2 INSYN2B INTS12 INTS4 INVS IP6K2 IPCEF1 IQCN IQGAP1 IQSEC1 IRAK1BP1 IRS2 ITCH ITFG1 ITPK1 JADE1 JADE3 JAGN1 JAM2 JAM3 JAZF1 JKAMP JTB JUN KARS1 KBTBD7 KCNAB1 KCNH2 KCNH8 KCNIP1 KCNK1 KCTD1 KCTD10 KDM3A KDM5D KDSR KEAP1 KIAA0586 KIAA0825 KIF13A KIF1C KIF5A KIFAP3 KIFBP KIT KLC4 KLF13 KLF7 KLHDC2 KLHL17 KLHL21 KLHL27 KLHL29 KLHL32 KLHL42 KLHL8 KLK6 KLRG1 KPNA5 KPTN KRABD3 KRT10 KTN1 L3HYPDH LAMTOR3 LAMTOR4 LARP1B LARP7 LASP1NB LCNL1 LCORL LDHB LDLRAD3 LDLRAD4 LEKR1 LEPR LETM2 LGALS1 LGI3 LGR4 LHFPL2 LIMA1 LIMCH1 LIMS1 LIN54 LINS1 LMTK1 LOC102724023 LONRF1 LPCAT3 LRATD2 LRCH3 LRIG3 LRP5 LRP6 LRPAP1 LRRC17 LRRC49 LRRC4B LRRC69 LRRC8B LRRTM2 LSAMP LSM10 LSM7 LTAP1 LTBP1 LUC7L2 LYG1 LYPLA1 LYSMD3 MAD2L1BP MAEA MAIP1 MAL MAMDC2 MAN2A1 MAP3K7 MAP7D2 MAPK6 MASTL MAZ MBD1 MBNL1 MBOAT1 MCAM MCM7 MCMDC2 MCOLN1 MCPH1 MCRIP2 MECOM MED14 MED15 MED31 MEF2A METTL15 METTL4 MFF MGA MGAT1 MIA3 MIB1 MID1IP1 MINAR1 MIPEP MIPOL1 MISFA MITD1 MLF1 MLIP MLKL MMP17 MN1 MND1 MOCS2 MOG MOGS MON2 MOSMO MPHOSPH6 MPLKIP MPP2 MPP3 MRFAP1 MRFAP1L1 MRM3 MRPL1 MRPL13 MRPL14 MRPL17 MRPL18 MRPL3 MRPL34 MRPL4 MRPL40 MRPL43 MRPL51 MRPL9 MRPS12 MRPS15 MRPS18C MRPS2 MRPS31 MRPS33 MRPS35 MRPS6 MRPS7 MSANTD2 MSL2 MT-ATP6 MT-CO1 MT-CO2 MT-CO3 MT-CYB MT-ND1 MT-ND2 MT-ND3 MT-ND4 MT-ND5 MTCH2 MTERF3 MTMR1 MTMR2 MTMR7 MTRES1 MTSS1 MTURN MXRA7 MYCBP2 MYCN MYDGF MYEF2 MYG1 MYL12B MYO15B MYO5B MYO9B MYPOP N4BP2L1 NAA20 NAA40 NAALADL2 NACC2 NAIP NANS NARS2 NAT9 NAV1 NBPF9 NCAM2 NCBP2AS2 NCK1 NCKAP5L NCOA5 NDFIP1 NDUFA12 NDUFA6 NDUFA8 NDUFAB1 NDUFAF1 NDUFAF4 NDUFAF8 NDUFB10 NDUFB11 NDUFB2 NDUFB3 NDUFB5 NDUFB6 NDUFB9 NDUFS8 NECAB1 NECAP2 NEK3 NEMP2 NFIA NFIC NFIX NFKB1 NFXL1 NIM1K NIPBL NIT1 NKAPD1 NKAPL NLRC5 NME4 NME6 NOB1 NOL10 NOL7 NOL8 NOM1 NOP56 NOSIP NOXA1 NPIPB3 NPTX2 NR4A1 NRBP2 NRSN2 NRXN3 NSD3 NSMCE1 NSMCE2 NSUN2 NTAN1 NTNG2 NUDCD1 NUDT16L1 NUFIP1 NUMA1 NUMB NUP133 NUPR1 OGFRL1 OPA3 OPALIN ORC4 OSBPL11 OSBPL5 OSBPL7 OSBPL9 OSGEPL1 OSTC OSTM1 OTUD3 OTUD7B OVGP1 P3H1 P3H2 PAFAH1B1 PAFAH1B3 PAK1 PALM2AKAP2 PAN2 PAN3 PAPOLA PARD6G PARK7 PARN PCBD1 PCBP4 PCCB PCMTD2 PCNX2 PCSK1N PCSK7 PCYOX1 PDCL PDS5B PER3 PEX11G PEX12 PEX13 PEX5L PGCKA1 PGGT1B PGLS PHACTR3 PHAX PHB1 PHF1 PHF14 PHF20L1 PHGDH PHLDA1 PHLDB1 PHPT1 PIAS2 PIEZO1 PIGL PIGT PIH1D1 PIK3C2B PITPNB PKD2 PKD2L2 PLA2R1 PLAG1 PLD5 PLEKHA7 PLEKHG3 PLEKHH2 PLGLB1 PLK3 PLLP PLPP2 PLPP3 PLPP4 PLS3 PLXNA1 PMPCB PNISR PNKD PNLDC1 PNMA1 PNO1 PNPLA6 PNPT1 PNRC1 POFUT1 POGLUT1 POGZ POLA1 POLE POLE4 POLR1B POLR2F POLR2K POLR3F POM121 POM121C POR POU2AF1 POU2F1 POU6F1 PPFIA2 PPHLN1 PPIB PPM1E PPM1G PPM1H PPP1R11 PPP1R12B PPP1R15B PPP1R16B PPP1R7 PPP2R2B PPP2R3A PPP2R5C PPP4C PPP4R1 PPP4R2 PPP6R1 PPT1 PRADC1 PRAG1 PRDM2 PRDM4 PRDX3 PRDX6 PRELID1 PREX2 PRH1 PRICKLE2 PRKCQ PRKCZ PRMT2 PRMT5 PRPSAP1 PRR18 PRR3 PSMA4 PSMB6 PSMD4 PSMD8 PSME3 PSMF1 PSMG3 PSTK PTAFR PTBP1 PTK2 PTPDC1 PTPN2 PTPN7 PTPRD PTRH2 PTRHD1 PUS10 PUS3 PVALEF PXDNL PYROXD2 PYURF QRICH2 QSOX2 QTRT2 R3HCC1 RAB11FIP3 RAB23 RAB29 RAB3GAP1 RAB5IF RAB6A RAB9A RABAC1 RABGEF1 RAD18 RAD54L RAE1 RALA RAN RAP1A RAP1GAP RAPGEF1 RAPGEF6 RARS1 RASA3 RASAL1 RASGRF1 RBIS RBM23 RBM26 RBM3 RBM48 RBPJ RCBTB2 RCC1 RCC2 RCE1 RCHY1 RCOR3 RDH14 RECK RELA RELL1 RELN RELT RENBP RERE RETREG1 RETREG2 RETREG3 REV3L REXO2 RFLNA RFTN2 RGL1 RGMB RGN RHOQ RIC8B RIDA RIOK1 RMND1 RNF10 RNF115 RNF138 RNF144A RNF170 RNF185 RNF215 RNF217 RNF41 RNF6 RNFT1 RORA RPAP1 RPF1 RPL10A RPL11 RPL18 RPL19 RPL22 RPL24 RPL29 RPL30 RPL36AL RPL6 RPL8 RPLP1 RPP30 RPP38 RPS13 RPS19BP1 RPS23 RPS25 RPS28 RPS4X RPS5 RPS7 RPS8 RRP15 RSL1D1 RSL24D1 RSPO4 RSPRY1 RTCA RTKN RTN1 RTN3 RTN4 RUFY2 RYR2 S100A1 S100B S100PBP SAC3D1 SACS SAE1 SALL1 SAMTOR SANBR SAP18 SAP25 SAP30L SAPCD2 SARAF SAXO1 SCARB2 SCART1 SCD5 SCGB2B2 SCML1 SCNM1 SCYL1 SDAD1 SDC2 SDCCAG8 SDF2 SDF2L1 SDHAF3 SEC14L5 SEC24B SEC61G SELENOP SEM1 SEMA4B SEMA5A SEPTIN3 SEPTIN8 SERAC1 SERINC1 SERINC5 SERP1 SERPINB8 SERTAD2 SERTAD3 SETBP1 SETD1A SETMAR SF3A3 SF3B1 SF3B2 SFT2D3 SGCD SGF29 SGK2 SGTA SH3D19 SH3GL3 SH3GLB2 SH3KBP1 SH3PXD2B SHANK2 SHARPIN SHFL SHROOM1 SIAH2 SIK3 SIMC1 SINHCAF SIRAL1 SIRT4 SIRT7 SKIC2 SLC10A1 SLC11A2 SLC15A2 SLC16A4 SLC1A4 SLC22A14 SLC22A15 SLC22A17 SLC23A2 SLC25A17 SLC25A26 SLC25A33 SLC25A36 SLC25A4 SLC25A5 SLC2A8 SLC33A2 SLC35G1 SLC36A1 SLC41A1 SLC44A1 SLC49A4 SLC4A8 SLC5A6 SLC6A1 SLC7A6 SMG7 SMIM10L1 SMYD3 SNAPC3 SNCA SNCAIP SNF8 SNRNP48 SNRPC SNRPF SNX2 SNX22 SNX31 SOCS4 SON SOWAHA SOX8 SP2 SPAG1 SPATA1 SPCS1 SPHK2 SPOP SPOUT1 SPP1 SPPL3 SPRYD7 SREBF1 SRFBP1 SRGAP3 SRP14 SRP19 SRSF10 SRSF12 SRSF6 SRSF7 SS18L2 SSB SSH2 SSR2 SSX2IP ST3GAL2 STARD9 STOX2 STRN3 SUCLA2 SUCLG2 SUGT1 SURF1 SVEP1 SVIP SWT1 SYNE2 SYNRG SYT14 SYT16 TAF1 TAF1A TAF1C TAF5 TAF6 TAFA2 TAGLN TANC2 TAOK1 TASOR2 TAX1BP1 TAX1BP3 TBC1D13 TBC1D23 TBL1X TBL1XR1 TCAIM TCEAL1 TCF4 TCP1 TDP1 TDRD6 TEAD1 TECPR2 TENM3 TERF2IP TESK2 TEX30 TFAP4 TFB2M TFIP11 TFPT TGS1 THAP1 THAP4 THOC3 THTPA THUMPD2 THY1 TIAL1 TIAM1 TIGD7 TIMELESS TIMM13 TIMM21 TIMM22 TIMM8B TIMM9 TJP1 TMC7 TMCC3 TMED5 TMED9 TMEM108 TMEM132B TMEM161A TMEM164 TMEM165 TMEM179 TMEM179B TMEM186 TMEM208 TMEM217 TMEM229A TMEM242 TMEM245 TMEM267 TMEM269 TMEM41B TMEM60 TMEM69 TMEM81 TMIGD3 TMLHE TMOD1 TMPRSS5 TMSB4X TMT1A TMTC3 TMTC4 TMX1 TNFAIP1 TNFSF13B TNIK TNRC18 TNRC6A TNXB TOE1 TOMM70 TOP2B TOP3B TOPORS TP53TG5 TPD52L1 TPM3 TPM4 TPR TPRKB TPT1 TRA2B TRABD TRANK1 TRAPPC5 TRIM47 TRIM59 TRIM66 TRIR TRIT1 TRMT10C TRMT112 TRMT13 TRPC1 TRPC4AP TRPV6 TSG101 TSNARE1 TSPAN15 TSPAN3 TSR1 TSSK3 TST TTC1 TTC7B TTC8 TTI2 TTL TTLL3 TTPAL TUBA1C TUBGCP4 TUT7 TXNDC12 TXNDC9 TXNL4B TYW1 TYW2 TYW3 UBC UBE2D2 UBE2E1 UBE2G1 UBE2H UBE2K UBE2N UBE3D UBR5 UCHL1 UCHL3 UGDH UGGT1 UMAD1 UNC79 UNC80 UQCC3 UQCRFS1 UQCRQ URB2 URI1 USE1 USF3 USP14 USP15 USP45 UTP3 UTP4 UVRAG UVSSA VCF2 VDAC2 VEGFA VEGFB VMA12 VPS13D VPS25 VPS29 VPS35L VPS37B VPS37C VPS72 VPS8 VSIR VSTM2B VTA1 VTI1A VWF WASHC2A WASHC2C WDFY1 WDR11 WDR12 WDR53 WDR76 WDR83 XKR6 XYLT1 YAE1 YEATS2 YOD1 ZBTB20 ZBTB40 ZC3HC1 ZC4H2 ZCCHC3 ZCCHC9 ZDHHC14 ZDHHC3 ZDHHC5 ZDHHC9 ZEB2 ZFHX3 ZFP3 ZFP36 ZFTRAF1 ZFX ZFYVE16 ZHX3 ZIC1 ZKSCAN1 ZMAT5 ZMIZ2 ZMPSTE24 ZMYM1 ZMYM2 ZMYND10 ZNF121 ZNF124 ZNF135 ZNF175 ZNF181 ZNF189 ZNF2 ZNF202 ZNF230 ZNF239 ZNF280D ZNF281 ZNF282 ZNF304 ZNF32 ZNF34 ZNF346 ZNF347 ZNF354A ZNF365 ZNF384 ZNF415 ZNF426 ZNF438 ZNF449 ZNF451 ZNF496 ZNF518B ZNF546 ZNF557 ZNF561 ZNF562 ZNF567 ZNF577 ZNF589 ZNF598 ZNF608 ZNF609 ZNF611 ZNF614 ZNF623 ZNF638 ZNF644 ZNF652 ZNF701 ZNF765 ZNF787 ZNF804B ZNF808 ZNF81 ZNF813 ZNF829 ZNF830 ZNF843 ZNF845 ZNHIT6 ZRANB3 ZSCAN9 ZSWIM8 ZSWIM9 ZZEF1

Column: 41467_2023_37437_MOESM11_ESM.xlsx-Oligodendrocytes_6_7-Unnamed_0
Caption: compared to all other cell states in the same cell type (Supplementary Datasets 7, **8**)  Supplementary Dataset 8
Genes (2112): AASS ABCA5 ABCA8 ABCC1 ABHD17B ABHD2 ABI3BP ABLIM2 ABR ABTB2 ACACB ACADSB ACAN ACAP2 ACER2 ACER3 ACP7 ACSBG1 ACSL3 ACSL4 ACSS1 ACTB ACTG1 ACTN2 ACTN4 ACTR1B ACTR3C ACTR5 ACVR1C ACYP2 ADA ADAM10 ADAM19 ADAM22 ADAM23 ADAMTS14 ADAMTS17 ADAMTS18 ADAMTS19 ADAMTS2 ADAMTS4 ADAMTS6 ADAMTS7 ADAMTS8 ADAMTSL2 ADAMTSL3 ADAP1 ADARB2 ADAT2 ADCY3 ADCY5 ADCY9 ADGRA2 ADGRA3 ADGRB3 ADGRE5 ADGRL3 ADSS2 AEBP1 AFAP1 AFAP1L1 AFAP1L2 AFMID AGAP1 AGMO AGO3 AGPAT4 AGPS AGTPBP1 AIDA AIG1 AJAP1 AK5 AK7 AKAP12 AKAP13 AKAP9 AKIRIN1 AKR1A1 AKT3 ALCAM ALDH18A1 ALDH1A2 ALDH8A1 ALKBH5 AMER2 AMN AMPD3 AMPH AMY2B AMZ1 ANGEL1 ANGPT2 ANK1 ANK2 ANKDD1A ANKFY1 ANKH ANKIB1 ANKRD11 ANKRD13C ANKRD18A ANKRD27 ANKRD28 ANKRD36 ANKRD36B ANKRD37 ANKRD44 ANKS1A ANLN ANO10 ANO2 ANO6 ANXA5 AOX1 AP3B1 APBA1 APBB2 APCDD1 APLP2 APOLD1 APOO AR ARFGEF3 ARHGAP1 ARHGAP12 ARHGAP15 ARHGAP20 ARHGAP21 ARHGAP22 ARHGAP24 ARHGAP32 ARHGAP42 ARHGEF1 ARHGEF11 ARHGEF12 ARHGEF26 ARHGEF3 ARHGEF40 ARHGEF7 ARHGEF9 ARID1B ARL4A ARL6IP5 ARMC10 ARMC9 ARNT2 ARPP21 ARRB1 ARRDC3 ARSG ART3 ASAH1 ASAP1 ASAP2 ASB13 ASCC3 ASF1A ASPNAT ASTN1 ASXL3 ATAD3C ATF7IP2 ATG16L2 ATG2B ATG4B ATG4C ATL1 ATOSA ATP10A ATP11A ATP1A1 ATP1B1 ATP1B3 ATP2B4 ATP2C1 ATP6V0A1 ATP6V0D2 ATP6V1B2 ATP6V1F ATP8A1 ATP8A2 ATP8B1 ATP8B4 ATP9A ATP9B ATRNL1 ATRX ATXN1 AUTS2 AVPI1 B2M BAALC BABAM2 BACE1 BACE2 BAIAP2L1 BAIAP2L2 BAMBI BAZ1A BAZ2B BBX BCAR1 BCAS1 BCAT1 BCHE BCL2L1 BCL2L13 BDH2 BEX2 BHLHE41 BICD1 BIN1 BLM BLOC1S2 BMP2K BMP7 BMP8B BMPER BNIP3L BOD1L1 BPNT2 BRINP3 BRSK1 BRSK2 BRWD1 BTBD17 BTBD7 BTBD8 BZW2 C10orf90 C11orf71 C14orf132 C17orf67 C1GALT1 C1orf122 C1orf21 C2orf69 C5orf63 C9orf85 CA14 CA2 CABYR CACNA1E CADM2 CADM4 CADPS CALCRL CALD1 CAMK2N1 CAPN13 CAPRIN1 CARD14 CARMIL1 CARNS1 CASK CAT CATSPER2 CAV1 CAV2 CAVIN1 CBLB CBR3 CCDC112 CCDC148 CCDC149 CCDC200 CCDC50 CCDC82 CCDC88A CCDC91 CCN5 CCND3 CCNG2 CCT3 CD200 CD22 CD81 CD82 CD9 CD99 CD99L2 CDC14B CDC40 CDC42EP4 CDC42SE2 CDH1 CDH11 CDH13 CDH19 CDH2 CDH20 CDH26 CDH8 CDIN1 CDIP1 CDK11A CDK14 CDK18 CDK6 CDK8 CDKAL1 CDKL2 CDKL5 CDKN2C CDYL2 CEBPD CECR2 CELSR2 CEMIP2 CENPA CENPC CENPP CEP112 CEP19 CEP44 CEP85L CEP97 CERCAM CERS6 CES4A CFAP61 CHCHD10 CHD7 CHRM2 CHRM5 CHRNA4 CHST15 CHST3 CHST9 CHSY3 CLCN4 CLCN5 CLDND1 CLHC1 CLIC4 CLVS1 CMSS1 CMTM4 CMTM5 CNDP1 CNIH3 CNKSR2 CNKSR3 CNMD CNN2 CNN3 CNNM2 CNP CNTLN CNTN1 CNTN3 CNTNAP2 CNTNAP4 CNTRL COL10A1 COL11A1 COL16A1 COL18A1 COL9A1 COL9A3 COLGALT2 COMMD1 COP1 CORO1C CORO2B COX5B CPAP CPB1 CPB2 CPEB1 CPEB3 CPEB4 CPM CPOX CPPED1 CPQ CPSF6 CRB2 CREBRF CREG2 CRTAC1 CRTC3 CRY2 CRYAB CRYBG3 CRYL1 CSMD1 CSMD3 CSNK1G3 CSPG5 CSRNP3 CSRP1 CSTF3 CSTPP1 CTBP2 CTNNA1 CTNNA2 CTNNBIP1 CTNND2 CTNS CTSF CTSO CXADR CXCL14 CXCR4 CYB5R4 CYBRD1 CYP27A1 CYREN CYTH2 DAAM2 DAB2IP DACT1 DAP DAPK2 DARS1 DBI DCAF6 DCC DDAH1 DDHD1 DDI2 DDIT4 DDR1 DDX17 DDX21 DDX25 DDX5 DEGS1 DENND10 DENND11 DENND1B DENND4A DENND5A DENND5B DEPTOR DGKG DGKH DGKZ DHCR7 DHRS7 DIAPH2 DICER1 DIP2A DIP2B DIP2C DIPK1C DIPK2B DISC1 DIXDC1 DLC1 DLEU7 DLG1 DLGAP1 DMAC1 DMD DMRT2 DMXL1 DNAJA4 DNAJB1 DNAJB2 DNAJC1 DNAJC12 DNAJC6 DNAJC7 DNM3 DOCK1 DOCK10 DOCK11 DOCK2 DOCK3 DOCK5 DOCK6 DOCK9 DOK6 DONSON DOT1L DPF3 DPP10 DPP6 DPY19L1 DPY19L2 DPYSL4 DPYSL5 DRC10 DRC3 DSCAM DSCAML1 DSTYK DTNA DUSP1 DUSP10 DUSP15 DUSP16 DUSP26 DUSP3 DYNC1I1 DYNC1LI2 DYSF DZIP1 E2F3 EBF4 ECE1 EDA EEF2K EEFSEC EEPD1 EFEMP1 EFL1 EFR3B EGLN3 EHBP1 EID1 EIF1 EIF1AD EIF4A3 ELAPOR1 ELAPOR2 ELF1 ELL2 ELMO1 ELOVL5 ELOVL6 ELOVL7 ELP4 EMC10 EMILIN2 EML1 EML5 ENO2 ENO4 ENOX1 ENOX2 ENPP2 ENPP4 ENTPD5 EPB41L1 EPB41L4A EPB41L4B EPHA3 EPHA7 EPHB1 EPHB2 EPHX4 EPM2A EPS8 ERBB4 ERC1 ERC2 ERCC1 ERGIC1 ERLN ERMARD ERMN ERRFI1 ESRRG ESYT2 ETS1 ETV5 ETV6 EVI5 EVL EXOSC10 EYA4 EYS FAAH FADS1 FAF1 FAHD2B FAIM2 FAM107B FAM110C FAM114A1 FAM124A FAM131A FAM131C FAM135B FAM13A FAM13C FAM162B FAM167A FAM171A1 FAM171B FAM222A FAM241A FAM89A FAN1 FANCL FANCM FAR1 FARP2 FAT1 FAT4 FAU FAXC FBLN5 FBN1 FBXL17 FBXO2 FBXO21 FBXO32 FBXO7 FCHO1 FCHSD2 FDFT1 FECH FEM1B FEM1C FERMT1 FEZ2 FFAR1 FGD4 FGF1 FGF12 FGF14 FGF22 FGFR1 FH FHIT FHOD3 FIGN FKBP14 FKBP9 FLNB FLRT1 FMN1 FMN2 FMO5 FN3K FNBP1L FNIP2 FOXN3 FOXO1 FREM2 FRK FRMD4A FRMD4B FRMD5 FRMD6 FRMPD1 FRY FRYL FSCN1 FTCDNL1 FTH1 FTL FUNDC1 FUT8 FUT9 FYCO1 FYN GAB2 GABRB1 GABRG3 GALNT1 GALNT18 GALNT2 GALNT6 GALNT7 GAMT GAREM2 GAS6 GATAD2B GCA GCLC GCNT2 GDAP1 GDNF GDPD1 GEMIN8 GFOD1 GFPT2 GFRA1 GGA2 GGT7 GHR GIPC2 GIPR GJB1 GJC2 GK5 GLCCI1 GLDN GLIPR1L2 GLRB GLS GLUL GNA14 GNAL GNAO1 GNAQ GNAS GNB1 GNB4 GNG12 GNG7 GNL2 GNPDA1 GOLGA4 GOLGA7 GOLGA8A GOLGA8B GOLGB1 GOLIM4 GORASP2 GOT1 GPATCH2 GPBP1 GPC5 GPD1 GPD1L GPHN GPI GPM6A GPM6B GPR12 GPR158 GPR17 GPR37 GPR37L1 GPR62 GPRIN3 GPSM2 GRAMD1B GRAMD1C GRAMD2B GRB10 GREB1 GREB1L GREM1 GRIA2 GRIA3 GRIA4 GRID2 GRIK2 GRIK4 GRIN2A GRK3 GRM3 GRM7 GRM8 GSG1L GSN GTF2I GTPBP6 GUCY1A2 GUCY1B1 GULP1 GXYLT2 H1-2 H2AC25 H2AC6 H2BC18 H2BC21 H2BC5 H3-3A HACD1 HACD2 HAP1 HAPLN2 HBEGF HBS1L HCN2 HDAC4 HDAC7 HDAC9 HDHD2 HEATR5A HECA HEG1 HELZ HEPH HES6 HEY2 HFM1 HIF1A HIF3A HIP1 HIPK3 HIVEP3 HK2 HLA-B HLA-C HLA-DPA1 HMCES HMSD HNMT HNRNPA1 HOOK3 HP1BP3 HPS3 HS3ST5 HS6ST3 HSD11B1 HSD17B14 HSPA12A HSPA1A HSPA1B HSPA2 HSPA4 HSPB1 HSPH1 HYCC1 HYDIN ICA1L IDH3G IDNK IFI27L2 IFIH1 IFIT1 IFIT2 IFIT3 IFT88 IGF1R IKZF2 IKZF5 IL1RAPL1 IL6ST IL7 ILDR2 INPP1 INPP4B INPP5F INPPL1 INSYN2A INSYN2B INTS10 INTS6L IP6K3 IPCEF1 IQCK IQGAP1 IQSEC1 IRAK2 IRAK4 IRF3 IRS2 ITFG1 ITGA2 ITGA6 ITGAV ITGB5 ITGB8 ITM2A ITM2B ITPK1 ITPKB ITPR1 ITPRID2 IVNS1ABP IZUMO1 JAG1 JAZF1 JCAD JDP2 JMJD1C JPT2 JUP KANK1 KAT2B KAT6B KATNAL2 KATNIP KAZN KBTBD11 KBTBD2 KCNA2 KCNAB1 KCNB2 KCND2 KCNH1 KCNIP1 KCNIP4 KCNJ10 KCNK1 KCNK10 KCNK12 KCNMA1 KCNMB4 KCNN2 KCNT2 KCTD1 KCTD4 KCTD8 KDM2B KDM5B KDM6A KDR KEL KHDRBS3 KIAA0232 KIAA0586 KIAA0930 KIAA1549 KIAA1671 KIAA1755 KIF13A KIF13B KIF19 KIF21A KIFAP3 KIFC3 KIRREL3 KIT KLF12 KLF3 KLHL13 KLHL23 KLHL32 KLHL4 KLK6 KLRC4-KLRK1 KLRD1 KTN1 L3MBTL4 LAMA2 LAMA4 LAMA5 LAMP2 LANCL2 LAPTM4B LARGE1 LARS1 LATS2 LAYN LDAH LDB3 LDLRAD3 LDLRAD4 LGI3 LGR4 LGR5 LHFPL2 LHFPL3 LHFPL6 LIMCH1 LIMS2 LIN7B LIPA LIPC LITAF LLGL2 LMF1 LMO4 LPAR1 LPGAT1 LPL LRCH3 LRFN4 LRIG1 LRIG3 LRP1 LRP12 LRP1B LRP2 LRP2BP LRP4 LRP5 LRP6 LRRC37B LRRC42 LRRC4C LRRC7 LRRC75B LRRC8A LRRC8B LRRFIP1 LRRK2 LRRN1 LRRTM1 LRRTM2 LRRTM3 LRRTM4 LSAMP LUC7L2 LUC7L3 LUZP2 LYPLAL1 LYSMD2 MACF1 MACROD2 MACROH2A1 MACROH2A2 MAF MAFF MAG MAGEC3 MAGED1 MAGI1 MAGI3 MAGT1 MAL MALRD1 MAML3 MAMLD1 MAN1A1 MAN1A2 MAN2A1 MANBA MAP2 MAP3K13 MAP3K14 MAP4K3 MAP4K5 MAP7 MAPK10 MAPKBP1 MAPRE2 MAPT MARCHF1 MARCHF10 MARCHF3 MARCHF8 MARCKS MARCKSL1 MARK1 MAST3 MAT2A MATN2 MATR3 MAX MBD5 MBNL2 MBNL3 MBP MCAM MCC MCMBP MCU MDGA2 MED12L MEF2A MEGF10 MEGF9 MEIS1 MEIS2 MEST MET METRNL METTL21A MFAP3L MFGE8 MICAL3 MID1 MIDEAS MIDN MINDY2 MINDY3 MIPEP MITF MKNK1 MLLT3 MMP16 MMP17 MN1 MND1 MNS1 MOB1B MOB3B MOBP MOG MOSPD2 MOV10 MPDZ MPG MPP3 MPPED1 MPPED2 MPST MPZ MPZL1 MRAS MRPL52 MRPL9 MRPS6 MSI2 MSMO1 MSRA MT-ATP6 MT-CO1 MT-CO2 MT-CO3 MT-CYB MT-ND1 MT-ND2 MT-ND3 MT-ND4 MT-ND4L MT1E MT2A MT3 MTA1 MTA3 MTARC1 MTFR1 MTHFD1L MTMR10 MTMR2 MTMR8 MTSS1 MTSS2 MTURN MTX2 MVB12B MVP MXI1 MYEF2 MYH10 MYLK MYO10 MYO18A MYO1E MYO5A MYO5B MYO6 MYO9A MYRFL MYSM1 MYT1 MZF1 N4BP2L2 NAALAD2 NAALADL2 NAGK NAGLU NALCN NALF1 NAPEPLD NASP NAV1 NAV2 NAV3 NBEA NBPF1 NBPF11 NBPF12 NBPF14 NBPF15 NBPF19 NBPF26 NBPF9 NCALD NCAM1 NCAM2 NCKAP5 NCKAP5L NCMAP NCOA2 NCOA7 NDRG1 NDST3 NDUFAF6 NDUFB1 NDUFB10 NDUFS2 NECAB1 NECTIN3 NEDD1 NEDD4 NEDD4L NEGR1 NEK6 NES NETO2 NEXMIF NFATC1 NFIB NFIL3 NFKB1 NGFR NHLH2 NINJ1 NINJ2 NINL NIP7 NKAIN1 NKAIN2 NKX2-2 NKX6-2 NLGN1 NLGN4X NLK NLN NLRC5 NMNAT3 NMUR2 NOL4 NOTCH2 NOVA1 NPAS3 NPC1 NPFFR1 NR1D2 NR2C1 NREP NRG2 NRXN1 NRXN3 NSMAF NSMCE2 NT5C3A NT5DC1 NTAQ1 NTM NTN4 NTRK3 NUAK1 NUCLEOLIN NUP155 NUPR1 NXT2 OAF ODF2L OGFRL1 OGN OLFML2B OMG OPALIN OPCML OPTN OR7C1 ORC3 OSBPL10 OSBPL1A OSBPL2 OSBPL3 OSBPL5 OSGIN1 OTUD7A P2RX7 P3H2 P4HA1 PACRG PACS2 PAIP2B PAK1 PAK1IP1 PAK4 PAK5 PALM2AKAP2 PAPPA2 PAPSS1 PARD3 PARD3B PARK7 PARP8 PBRM1 PBX1 PBX3 PC PCBP3 PCDH1 PCDH10 PCDH11X PCDH11Y PCDH15 PCDH17 PCDH7 PCDH9 PCGF5 PCLO PCMTD2 PCNX4 PCSK1N PCSK5 PCSK6 PCTP PDCD10 PDCD4 PDCD7 PDE10A PDE1A PDE1C PDE2A PDE3A PDE3B PDE4B PDE4D PDE4DIP PDE8A PDE8B PDGFC PDGFD PDK2 PDK4 PDS5A PDXDC1 PDZD2 PDZRN4 PECR PEG10 PELI1 PEMT PER1 PER2 PER3 PEX5L PFKFB3 PFN2 PGAP1 PGBD5 PGPEP1 PGRMC1 PHACTR1 PHACTR3 PHF14 PHF21B PHGDH PHLDB1 PHLDB3 PHLPP1 PHTF2 PI16 PICALM PID1 PIEZO2 PIK3C2B PIK3R1 PIM3 PINLYP PINX1 PIP5K1B PIR PKD2 PKIA PKP2 PKP4 PLA2G4A PLA2G4C PLAAT3 PLAAT5 PLAG1 PLCB1 PLCB4 PLCG2 PLCL1 PLCL2 PLD1 PLD5 PLEC PLEKHA5 PLEKHA7 PLEKHG1 PLEKHH1 PLEKHH2 PLIN2 PLLP PLOD2 PLP1 PLPP1 PLPP2 PLPP4 PLPPR1 PLPPR5 PLS3 PLSCR4 PLXDC2 PLXNA3 PLXND1 PMEPA1 PMP2 PMP22 PNPLA7 PNPO PNPT1 POLDIP3 POLE POLR2F POLR2H POLR3G POPDC3 POU2F1 POU6F1 PPA1 PPFIA2 PPFIBP2 PPM1B PPM1E PPM1N PPP1R12C PPP1R13B PPP1R13L PPP1R16B PPP1R21 PPP1R3D PPP1R9A PPP2CB PPP2R1A PPP2R2B PPP2R3A PPP3CA PPP4R4 PRAG1 PRDM2 PRDM5 PRDM6 PRDM8 PRH1 PRICKLE1 PRICKLE2 PRKCZ PRKD1 PRKX PRMT2 PROX1 PRR18 PRR5L PRRX1 PRTFDC1 PRTG PRUNE2 PSAT1 PSD3 PSMA1 PSME4 PTAR1 PTBP2 PTCD1 PTCH1 PTGFRN PTK2 PTN PTPDC1 PTPN12 PTPN4 PTPRD PTPRE PTPRG PTPRH PTPRJ PTPRM PTPRN2 PTPRS PTPRU PTPRZ1 PURG PUS7L PWP1 PXK PYGL PYGO1 QDPR QKI QSER1 R3HDM2 RAB11FIP4 RAB29 RAB2A RAB30 RAB31 RAB33A RAB3IP RAB40B RABEP2 RABL3 RACGAP1 RAD21 RAD51B RAI14 RAI2 RALGPS1 RALGPS2 RALYL RAMP1 RAMP3 RANBP17 RAP1GDS1 RAP2A RAPGEF2 RAPGEF3 RAPGEF4 RAPGEF5 RAPH1 RASAL2 RASGEF1B RASGRF1 RASGRF2 RASGRP3 RASIP1 RASSF2 RASSF8 RBCK1 RBFOX1 RBL2 RBM22 RBM25 RBMS1 RBP7 RBPJ RCAN1 RCAN2 RCAN3 RCBTB1 RCBTB2 RCHY1 RCN1 RDX RECK REEP1 REEP3 RELN RENBP REPS1 REPS2 RERE REST RETREG1 REV3L REXO2 RFTN2 RFX7 RGCC RGN RHBDD1 RHBDL3 RHOBTB1 RHOBTB3 RIC3 RICTOR RIMS2 RIN2 RMC1 RNF125 RNF141 RNF144A RNF146 RNF150 RNF152 RNF157 RNF180 RNF185 RNF213 RNF217 RNF220 RNF24 ROBO1 ROCK1 ROGDI ROR1 RORB RPGR RPH3AL RPL10 RPL22L1 RPL30 RPN2 RPS15 RPS6KA1 RPS6KA5 RPS6KA6 RPS6KC1 RRAGD RRAS2 RSF1 RTN1 RUFY2 RUNX1T1 RUNX2 RWDD2A RXRA RYR2 S100A16 S100A6 S100B SACS SAFB2 SALL3 SAMD12 SAMD13 SAMD4A SAMD4B SAMHD1 SASH1 SBF1 SCAPER SCARB1 SCARB2 SCCPDH SCD SCEL SCMH1 SCN1B SCN3A SCN8A SCN9A SCPEP1 SCRN1 SDC2 SDK2 SEC11C SEC14L2 SEC14L5 SEC22C SEC24D SECISBP2L SELENOP SELENOW SEMA3A SEMA3C SEMA3D SEMA3E SEMA5A SEMA6D SEPTIN10 SEPTIN4 SEPTIN7 SEPTIN8 SERGEF SERHL2 SERINC1 SERP1 SERPINB1 SERPINH1 SERPINI1 SERTAD2 SERTAD4 SESTD1 SETD5 SETD7 SETMAR SFMBT2 SFPQ SFXN1 SFXN4 SGCE SGCZ SGIP1 SGK1 SGK2 SGK3 SGMS1 SGMS2 SGSM1 SH3BP5 SH3GL3 SH3KBP1 SH3PXD2A SH3PXD2B SH3RF1 SH3RF3 SH3TC2 SHANK3 SHISA4 SHTN1 SIDT2 SIGIRR SIK2 SIK3 SIM2 SIMC1 SIPA1L1 SIPA1L2 SIRPA SKAP2 SLC16A10 SLC16A7 SLC1A3 SLC20A2 SLC22A15 SLC24A2 SLC24A3 SLC25A13 SLC25A18 SLC25A27 SLC25A29 SLC25A33 SLC25A45 SLC25A48 SLC26A11 SLC27A1 SLC2A12 SLC2A13 SLC31A2 SLC35D1 SLC35D2 SLC35E3 SLC35E4 SLC35F1 SLC35F3 SLC38A1 SLC38A2 SLC39A11 SLC3A2 SLC44A1 SLC44A5 SLC4A8 SLC5A11 SLC60A1 SLC6A12 SLC6A15 SLC6A6 SLC6A8 SLC6A9 SLC7A11 SLC8A3 SLCO3A1 SLF2 SLFN5 SLIT2 SLIT3 SLITRK1 SMAD1 SMAD9 SMAP2 SMARCA2 SMARCD2 SMCHD1 SMG6 SMIM5 SMIM8 SMOC1 SMPDL3A SMTN SNAP91 SNCA SNX18 SNX22 SNX24 SNX29 SNX33 SNX7 SNX9 SORBS1 SORCS2 SORL1 SORT1 SOS1 SOX21 SOX4 SOX5 SOX6 SOX9 SP100 SPAG6 SPARC SPATA9 SPATS2L SPCS3 SPIDR SPIN1 SPINDOC SPIRE1 SPMIP2 SPOCK1 SPOCK3 SPON1 SPP1 SPPL2B SPRED1 SPRED2 SPRY2 SPRYD4 SPTAN1 SPTLC2 SPX SQLE SQSTM1 SRCIN1 SRGAP2 SRGAP2B SRGAP2C SRGAP3 SRSF5 SS18L2 ST18 ST3GAL1 ST3GAL2 ST3GAL4 ST3GAL5 ST3GAL6 ST6GALNAC3 STAB1 STAG1 STAP2 STARD13 STARD9 STAT5B STEAP1B STIM1 STK25 STK3 STK33 STK38L STMN4 STOM STRN STX3 STX4 STX7 STXBP5 STXBP5L SUMF1 SUN2 SUPT3H SV2B SVBP SVEP1 SVIP SWAP70 SWT1 SYNE1 SYNE3 SYNGR1 SYNJ2 SYPL1 SYT14 SYT16 SYT17 SYT9 SYTL4 TACC2 TACR3 TAF3 TAFA1 TAFA4 TAFA5 TAGLN TANC1 TANC2 TATDN3 TBC1D14 TBC1D5 TBC1D8B TBC1D9 TBL1X TCAIM TCEAL7 TCF25 TCF4 TCF7L1 TCF7L2 TCIM TECR TENM1 TENM3 TESK2 TET2 TEX2 TEX9 TF TFDP2 TFEB TGIF1 THBS2 THEM6 THEMIS THG1L THRA THRB THSD7A THUMPD2 TIMP1 TIMP2 TJAP1 TJP1 TKT TLK1 TLNRD1 TLR1 TM4SF1 TM4SF18 TMA16 TMC6 TMC7 TMC8 TMCC2 TMEFF2 TMEM108 TMEM117 TMEM123 TMEM131L TMEM132B TMEM132E TMEM140 TMEM163 TMEM164 TMEM165 TMEM168 TMEM17 TMEM175 TMEM178A TMEM179 TMEM184B TMEM209 TMEM220 TMEM229A TMEM232 TMEM235 TMEM259 TMEM26 TMEM273 TMEM59 TMEM64 TMEM98 TMOD1 TMOD2 TMPRSS11F TMPRSS5 TMPRSS9 TMTC2 TMTC4 TNFRSF10B TNFSF9 TNIK TNKS TNS1 TNS2 TNS3 TOGARAM1 TOM1L2 TOP1 TOR1AIP2 TOX TOX3 TP53TG5 TPCN1 TPCN2 TPD52L2 TPP2 TRAF3 TRAFD1 TRAK2 TREH TRHDE TRIM24 TRIM36 TRIM59 TRIM62 TRIM9 TRIO TRIP12 TRIQK TRMT2A TRPC1 TRPC5 TRPC5OS TRPM1 TRPM6 TRPM7 TRPS1 TRPV5 TRUB2 TSEN54 TSGA10 TSHZ1 TSNARE1 TSPAN19 TSPAN3 TSPAN9 TST TTC21B TTC23L TTC28 TTC7A TTLL11 TTLL7 TTYH2 TUBA1A TULP4 TXN TXNDC16 TXNIP TXNL1 UACA UBC UBE2E1 UBE2E2 UBE2E3 UBE2H UBE3C UBE4B UCK2 UFM1 UGDH UGGT2 UGP2 UGT8 ULK3 UNC5C UNC79 UQCC5 URI1 URM1 UROS USF2 USP22 USP25 USP3 USP31 USP32 USP44 USP48 USP54 USP6NL USP9Y UST UTY UVRAG VCAN VEGFB VEZT VGLL4 VLDLR VMP1 VPS13C VPS35 VPS41 VSTM2B VSTM4 VSX1 VWA1 WAPL WASF1 WBP2 WDCP WDFY2 WDR17 WHR1 WHRN WIPF1 WIPI1 WNK1 WSCD1 WWC2 WWOX WWP1 WWP2 XKR4 XKR6 XRCC4 XRN2 XXYLT1 XYLB XYLT1 XYLT2 YEATS2 YWHAQ YWHAZ ZBED5 ZBTB16 ZBTB38 ZBTB41 ZBTB7C ZC2HC1A ZCCHC24 ZDBF2 ZDHHC11 ZDHHC11B ZDHHC13 ZDHHC20 ZDHHC21 ZDHHC4 ZDHHC9 ZEB1 ZEB2 ZFAND5 ZFAND6 ZFHX4 ZFP36L2 ZFPM2 ZFYVE16 ZHX3 ZKSCAN1 ZMIZ1 ZMPSTE24 ZNF135 ZNF154 ZNF155 ZNF189 ZNF235 ZNF236 ZNF248 ZNF280D ZNF334 ZNF337 ZNF365 ZNF43 ZNF431 ZNF438 ZNF462 ZNF487 ZNF516 ZNF518A ZNF518B ZNF521 ZNF532 ZNF549 ZNF558 ZNF568 ZNF577 ZNF589 ZNF608 ZNF609 ZNF638 ZNF671 ZNF675 ZNF676 ZNF677 ZNF680 ZNF697 ZNF706 ZNF718 ZNF738 ZNF74 ZNF804A ZNF827 ZNF836 ZNF883 ZNHIT3 ZSCAN23 ZSCAN30
